Gene lists read by software from the paper's tables and supplementary files (Rummagene). Names were converted to human gene symbols, whatever the organism studied; row order is not kept.

Genes (8): TP53, CDK4, ERBB2, KRAS, DNMT3A, PTEN, KMT2C, CDH1
Column: ott-14-3983.nxml--GENES
Caption: negative expression of programmed cell death ligand 1 (PD-L1). Detailed results are listed in **Table 1**  Genetic Test Results of PatientsHER2CDH1DNMT3AKMT2CTP53CDK4PTENTMBMSIKRAS

Paper: PMC8257064
